Source: Rummagene, which extracts columns of genes from supplementary tables. Genes are given as human symbols even where the study used another organism, and not in the table's order.

Genes (18): GRID1 CACNA1C CD93 PROCR ANTXR1 ATRN CLEC14A FOLH1 SLC38A1 ELAPOR2 PDGFRB ENG DLK1 ANKH QSOX1 ITM2C PCDHGB5 SLC10A4
Column: molecules-26-06567.nxml--Gene_Name
Caption: suggesting a high probability of their localization on the cell surface/in the plasma membrane (**Table 2**)  Eighteen “tumor enriched” integral membrane proteins with cell surface localization were identified in all 5 PGLs but absent in the control adrenal medulla. “TM segments” indicates the number of predicted transmembrane segments/domains. Surface prediction consensus (SPC) scores of 3 or 4 indicate a high probability of cell surface localizationELAPOR2CLEC14APCDHGB5PROCRFOLH1SLC10A4GRID1CACNA1CQSOX1DLK1ITM2CPDGFRBCD93ANTXR1SLC38A1ATRNENGANKH

Paper: PMC8587166
